Source: Rummagene, which extracts columns of genes from supplementary tables. Genes are given as human symbols even where the study used another organism, and not in the table's order.

Genes (7): ABL1, APP, CEACAM1, FCER1G, MYC, PML, TGFB1
Column: fphar-15-1496078.nxml-TABLE_2-Top_upstream_regulators_or_causal_network

Genes (25): AIM2, BIRC3, CASP1, CASP4, CASP5, CCL2, CXCL1, HSP90AA1, IKBKB, IL18, IL1A, MEFV, MYD88, NFKB1, NLRC5, NLRP3, NLRP4, NLRP6, NLRP9, NLRX1, P2RX7, PSTPIP1, PYCARD, TNF, TXNIP
Column: Table1.docx-0-Gene

Genes (9): AK1, DDX51, GNAI1, NLRX1, NOL11, PEX11B, SUGT1, TMA16, TMED5
Column: Table1.docx-1-Protein

Paper: PMC11751055
